Paper: PMC9379575
Gene lists read by software from the paper's tables and supplementary files (Rummagene). Names were converted to human gene symbols, whatever the organism studied; row order is not kept.

Column: mmc2.xlsx-Sheet1-Unnamed_1
Caption: positions and greedily selected one that ends first. A total of 2237 TRs remained (**Table S1**)  Table S1. Short coding VNTRs, related to STAR Methods
Genes (1790): MAP3K4, MYO1A, SSTR3, IGF2R, PLA2G4E, FBL, NEB, TRPM5, REM2, BNIP2, GAL3ST2, SREBF1, HES5, FHOD3, NFATC4, C6orf132, TNRC6B, ZGLP1, FOXP1, ANKHD1, TACC3, FHDC1, HUWE1, BRF1, FOXD3, RSBN1L, ZYX, CCDC85A, SOX1, FNIP2, BAZ1B, CPEB3, UNC80, NIPA1, GARIN5B, MAGEL2, CCDC85C, HEPACAM, TNFSF14, KRTAP5-6, MARCKS, LRRIQ1, SPNS2, HRH3, DHX15, ZNF784, LTBP4, TTLL3, SPARCL1, CACNA1I, HS3ST6, ABCB10, KHDC3L, LCE1C, APCDD1L, RNASEL, NRDE2, RNF19B, TSKS, DPP6, MBTPS2, SYN2, MS4A14, RIMBP3B, ANGPTL2, PCDHGA9, TMX4, HOXD8, BPIFB4, HNRNPR, TLE6, TMEM115, PDCD11, ADRA2C, FMN1, TIGD5, CACNG8, DNAJB7, TMEM63A, COL12A1, KPLCE, IRX4, BCL11A, RBPJL, DDX21, RYR1, SRP68, KRTAP12-3, ZNF655, AMIGO3, KRTAP6-3, ZSWIM6, IBA57, KANK3, TMEM145, BAZ1A, G3BP1, KCTD1, CCDC8, CEBPA, RTL5, FRMD1, SOX9, VRTN, CLCN6, RBM27, DDX51, TSHZ1, CITED2, ACBD3, CD2, TFAP2E, TRIM71, VSIG1, RANBP2, CACNA1A, TGFB1, ZC3H6, CDH23, U2SURP, FIGNL2, SHISA6, RENBP, CRX, KRTAP1-4, MCOLN2, SON, CCDC87, CCAR2, NEXMIF, CCNL1, DEPTOR, UBXN11, KCNH4, TNIP3, BAZ2B, PRR12, CHAMP1, PPP4R3A, SSH3, FOXL2, PPIG, SAXO6, ATG2B, NAP1L2, PACS1, MAST2, BRD2, SPTBN4, EIF3D, GPS2, ZBTB7C, RAD23B, MGME1, ATRN, VWA5B2, SOX11, YAF2, COL23A1, ADCY3, NFATC2IP, CLCA4, TRIO, KNDC1, ZDHHC18, KRTAP19-6, MMP25, ENTREP3, FGF2, UNC13A, ATAD5, NUDT19, HDAC5, VAX1, NUCLEOLIN, KMT2B, ANKRD53, SEMA4B, KRT10, NFASC, XYLT1, TEX55, ATG9B, TSC22D1, CD320, RHOBTB2, NR4A1, PRDM15, COL26A1, CHAF1A, SBNO2, SYVN1, ACRV1, KBTBD11, TRIM26, SIAH3, NLRP12, ATOH8, MEX3C, CELSR1, PPP1R13L, KLF16, GRIN3B, PRPF40A, PRAG1, FAM47B, ZNF318, HSPG2, CNOT3, OR1E2, CCDC157, DAB1, LRRFIP1, AURKC, BRD3, NIN, KRABD3, ATXN1, LRRC26, CLEC2L, SDK2, WIPF3, LPIN3, HTRA4, COL4A3, BCL2L13, AK9, SH3BP1, SKIDA1, KRTAP10-1, ABCC10, TPRN, MICU2, DOCK4, SEC24B, SMARCC1, MIDEAS, CCDC166, OLIG1, MPG, CHEK2, ERC2, PPP1R35, PRPF39, CFAP251, SOWAHC, ACY1, SSB, OBSCN, ENAH, MAFA, ZC3H4, NEFL, MSANTD2, COL4A6, ADGRA2, ANKRD26, ARHGAP30, PRNP, PPM1F, FBXW5, DUSP8, KCTD2, CLSPN, CAAP1, SH2B1, FOXQ1, FAM222B, LIPE, LDB3, CRACD, HLX, INF2, B4GALNT3, SLFN11, USP16, DYRK1A, FOXP4, IFNK, DOCK11, GOLGA6L2, CCDC17, TRERF1, MTCL3, HNRNPM, TSPYL2, ZBED3, BICRA, ZC3H10, SIPA1L3, KLHL14, SERPINA12, LMTK3, CCNK, RFX7, RBM28, KIF20B, HCN2, ARID2, CASR, NCKAP5L, TAGAP, SPDYE4, DSP, IRS4, POLR1A, RTL1, ZIC2, ZCCHC2, CACYBP, PDZD7, KRTAP20-1, RBM12B, ZNF775, ZNF282, PLSCR1, RHCG, ALYREF, KRTAP5-5, DEAF1, ASGR1, IQCE, INSM1, SCN8A, MAGI1, PALM3, NOS1AP, KLF14, KRTAP10-8, TPRG1L, PTGER4, MEX3D, EDNRB, F8A3, PRRC1, POLR1B, BNC2, UBN2, COL1A2, FAM120C, PCF11, DPEP3, HIVEP2, OLFML2A, TRMT1L, ANKRD33, SLIT2, FOXB2, AMOT, SLU7, PBOV1, SAMD1, PTGDR2, STX5, BATF2, CSPP1, FLG2, BRD4, FAM174C, ZBTB9, ADAMTS14, COL8A1, IRX2, SIRT1, RFNG, C1QL1, CDKL5, FOXO1, BNIP5, BEAN1, SHISA8, MUC22, SRSF8, RSPH4A, TRIR, NCOR2, KRTAP4-3, FDFT1, NBEAL2, RPH3A, MYBBP1A, ONECUT2, NOTCH1, FBXO11, ELAC2, TRIM47, SMPD1, NOP58, NUDC, PANX2, MAPKAPK2, IVL, TRIM65, KLK5, NPR1, TCEAL4, MYH13, ANAPC15, ZNF526, PRX, AP5B1, CHD7, LAMC2, CACNA1H, PI4KA, DYSF, ALKBH2, E2F1, ASXL2, APPBP2, B3GNT6, LEMD2, SCARA5, ZNF839, TEX13A, GAMT, ESX1, RAB21, CEP44, TCEAL5, ATF5, WIPF1, ERFE, HRCT1, SLCO4C1, SLC30A10, IFNGR1, MTCL2, PRMT2IP, MEGF8, IST1, MYO18B, POU3F3, NBL1, CXXC4, MLLT1, AGAP2, CSPG5, SPRR1B, KDM6B, ALX4, SPATA32, TANC1, TNP2, SYDE1, HCN1, EIF2AK2, MTSS2, TTC9B, UNC79, DLG2, MAP3K11, WDTC1, YTHDF3, KRTAP13-3, MAGEE1, KRT9, PDE2A, TUT4, PRR7, NPTX1, KHSRP, KRT15, PPP1R37, BYSL, L1TD1, CENPB, PPARGC1A, PLXNB1, DPEP2, MAP7D3, PNPLA2, LCE1A, NRK, FBRSL1, POLR1G, NFAT5, SRRM1, OLFM4, CHADL, MAVS, ZNF202, BCL9L, GLRX2, CX3CL1, WNT7B, USP19, C1QC, DLGAP3, LINGO2, JMY, RAVER2, ATXN7, TRAPPC9, PARVB, UBR4, KRT77, PAPOLA, SLC16A8, PDE3B, SASS6, APOB, EIF2B5, HELB, CREBBP, ARMCX2, MMP9, C6orf118, PHLDA2, ODF1, RDX, EXOC1, DNAH14, SELENOV, HDAC4, ZBTB12, KLHL21, SLC39A7, ANKRD11, GIMD1, SATL1, DMGDH, DNAAF6, CARM1, TOGARAM1, KRT1, MADCAM1, SFRP1, MAGEC3, CARD10, SPINK5, ITGAE, SLC11A1, BPTF, PHC2, PLXNB3, SETD6, MAP7D1, PKNOX2, ATP11B, CMTM2, ZNF853, BBX, CT47A6, TRANK1, SLC4A1AP, STK39, FBXW8, TJP3, GTF2A1, SDF2L1, CFAP46, LTBP3, PKD1L1, TRIM41, APLP2, USP51, PTPN18, MTMR8, ANTXR1, LFNG, H1-2, SLC33A2, RBBP8NL, RAD21, KRTAP1-3, IFFO2, LY6H, CACNA1E, DRC11L, CARD19, ADAMTS13, MANEAL, RBBP6, RBM26, EIF3J, ALG1, ZCCHC17, DNHD1, ANXA11, BCL11B, ZNF142, UBA7, CRTC2, CADPS, NT5DC1, TJP2, ETNK1, DGKK, MKI67, KRT3, RBMXL3, CHRNA4, FIP1L1, RBMXL2, ARHGDIG, POU3F1, AMOTL2, TBC1D10B, AGAP3, CCDC47, SCRN3, COL10A1, SPAG17, ZNF804A, CRCT1, RBMX2, SNAP91, STATH, SLC22A3, OCLN, PDCD7, GHR, RBM14-RBM4, FCAMR, PRR11, NDUFA10, BAP1, MYOM1, FIZ1, EMID1, RHOXF1, PBX1, CCDC97, LHCGR, CPOX, GPR101, GNL1, IRF6, ZAR1, CIZ1, NUTM2G, DLL1, MDN1, ADAMTS2, NRBP2, METAP2, ALAS1, OR5L1, VASP, PASK, TBC1D32, KRTAP17-1, PCNX3, FAT2, ANKS1A, CBX8, ADGRG4, RSPH6A, TAF2, CLSTN1, RIC8A, SS18, HNRNPAB, PIK3R4, LYSMD2, NFKBIL1, MYO15A, PATL2, ARID5A, TOP3A, ALKBH5, ZNF628, OR10H1, ARMCX3, UNCX, NOAZFP, ZMIZ1, PTCHD3, FNDC1, USP31, DEFA6, PCDH15, CCL3L3, OR10H2, CENPU, ZXDC, FBRS, NT5C1A, SH2B2, APBB1IP, KTN1, COL18A1, ELN, CYLC2, TRIM66, ALPK3, RETREG2, FANCI, STX12, NCOA6, TMEM40, MYH8, ADGRL3, CDK13, SRRM2, VN1R2, AXIN1, CMTM1, UTF1, BSPRY, ADRB1, AMN, NCAPH2, CNGA1, ABTB3, ARX, CDIP1, ONECUT3, PAQR6, WTAP, KIFC2, FH, AHNAK2, TPRX1, MORC2, TP53, RP1L1, GCK, SPATC1, ARID3A, ZNF319, RBM47, OAF, POLRMT, SLC27A3, YY1, ESF1, ZNF316, RERE, ZNF615, SLC25A25, SPOCK1, AFDN, EPS8L1, SETD1A, CCDC116, PLIN1, CRACDL, MLLT3, COL1A1, SCN9A, FZD8, BBC3, RFX1, FAM193A, HRH2, POLR2A, SLITRK3, WASL, SCAF1, SLC6A18, ATP10A, U2AF2, KCNH3, TMSB15B, HCLS1, ATN1, UAP1L1, HTT, F5, MAP4K4, COX10, RHBDL2, PRDM16, MAF, CFAP65, PDXP, HOXD4, ZNF132, BHLHE41, SUPT20HL1, CRYAB, ODF2, NAP1L3, MED13, PCDH10, SEC62, FUBP1, TTC12, CCDC88C, MBD2, ADCY5, SCN4A, FOXK2, POLE3, DSCAML1, THSD7A, EPS8, CTBS, ERP27, SLC2A4RG, TCERG1, ADGB, HDGF, DZIP1L, DCHS2, IK, DPY19L1, ARMCX4, PRR36, ABI3, TOP1, PTMA, CKAP4, NPR3, C9orf57, PHF20, PLEC, ZNF366, JSRP1, PROSER1, NONO, KMT2D, AFF2, TBC1D4, LRCH2, SDC3, PPL, TGS1, ACR, RILPL1, TAF1D, ADGRG6, WRAP53, RSRC2, SPOCK2, ITPRID2, SRRM3, PRELID2, ACRBP, HTATSF1, PPFIBP2, NRXN2, EIF4E3, SOX2, WEE1, ACHE, SRFBP1, ZEB2, OGFR, AMER1, KRT86, PNMA8B, TRIOBP, FAM89A, CCDC80, USP43, UBR3, MAGED1, TATDN2, KCNA5, DAAM1, PRRT1, MYO15B, MRTFA, ARL6IP4, EID2, NOTCH3, TAF4, SET, TMEM125, ARHGEF18, DRC11, SNCAIP, GABBR2, PPP1R3F, MED12L, SELENON, SCN10A, MAP9, RPGR, SCAF4, TSLIG3B, DRC7, HOXB4, ZNF559, PRRC2A, SLC4A3, TMEM198, RNF145, MEIOSIN, CIP2A, TMPRSS13, ADGRL1, PHRF1, CYP2S1, SF1, DOK7, PSMD2, PIWIL3, LAG3, ZNF746, RBM33, HEXB, INO80B, CHD3, HNRNPU, CCDC59, PDE4D, ZFP36L2, TTN, SLC25A41, ANKRD65, ITGB3, NT5M, ANO8, HSPA4, CHD9, ACE, AVEN, ZFC3H1, SREK1IP1, KLHDC10, ZFHX2, ARID5B, GTF2F1, SELENOP, MAP3K10, CWC25, SOS2, TCEAL1, POLA1, RPL14, SLC39A6, LUC7L3, NKX6-1, CD7, GSTM3, KRT5, SCHIP1, AKAP8L, TCEAL6, COL4A1, CHRD, SRGAP1, FOXK1, CCDC144A, WDR73, NAP1L5, H1-5, FAM50B, FMR1, NEFH, LARP1B, FLRT1, KRT2, CTSO, UBE2O, CCDC71, OVOL2, CRY2, GOLGB1, COL9A3, AP3D1, KRT78, OXER1, NUP62, WBP11, RBM24, RUFY1, CANX, MUC3A, STAB1, ZNF865, THOC2, SPAM1, EPC1, DRD4, CCSAP, PPARGC1B, TMPRSS9, LEO1, LRRC4B, PENK, HCFC1, PEG3, PODXL, CCDC68, PIEZO1, CCDC180, MAPK7, CCDC57, HSP90B1, ZHX3, TUBGCP3, GPATCH1, SH2B3, BCAN, GOLIM4, SSNA1, NR1H3, SLC26A8, PABPN1L, NEMP2, FUS, NKX1-1, PHF23, GPAT2, CDK19, APP, CTNND1, EPB41L2, MEX3B, TCHH, PNISR, DNAJC7, PHF2, GORASP1, CT47B1, TNFAIP2, MIER1, STARD9, PHF3, CREB5, SCN2A, BIK, SRCAP, TMEM200C, PLXND1, SERPING1, PRMT9, SLC12A8, RAPH1, CACNA1C, SELPLG, TOX, EP400, SH3BGR, AGPAT1, KPRP, VGLL2, C1QTNF8, TRH, DAXX, SEMA4D, PRM3, MRGBP, BSN, SYNPO, CCDC6, CAVIN4, CFAP43, CCNB3, KCNC4, CROCC, SLITRK5, DNAJC5B, EIF3A, SETDB1, KRTAP15-1, OLIG2, BARHL2, EFCAB14, WNK4, NSRP1, HIRIP3, IGFBPL1, PLA2G2F, MBD6, NIPBL, SKOR2, ZBTB17, IQSEC2, SLAIN1, MGAM, KY, PDLIM7, DTX1, MEF2D, ERICH2, NEFM, CCER1, CHERP, POU3F2, CACTIN, SURF6, TRNP1, HNRNPUL1, ELFN2, RNF215, BAHCC1, KIF26B, SNTB1, MNX1, CASP9, ONECUT1, WAS, ZC3H18, GAREM2, ICAM5, IRS2, PRRC2C, SLC2A10, GNAL, NACC1, BRPF3, LCN10, EFCAB9, SPATA31F1, SMYD5, SMARCAD1, DIDO1, C2orf72, CABYR, VCF2, PIP5K1C, KIF26A, TTC14, CDR2L, AHNAK, CYSRT1, ARVCF, KRTAP11-1, ANKRD17, ZFP36L1, WWP1, POU6F2, GIGYF1, FOXD1, DDR2, USP35, OVCA2, HSPD1, WT1, MCPH1, CLDN8, DEF6, COL4A4, TENT5A, RPTN, GDF6, HAP1, SPEG, TCOF1, ANOS1, PAXIP1, EMILIN1, CIRSR, MYO18A, ZIC5, PBDC1, PTBP2, SIGLEC1, HMGB2, ASCC3, KRTAP5-2, CHD6, ANKRD24, UBQLN2, PASD1, ASCL1, LAD1, IFIH1, ABCF1, MAML3, DACT1, EHBP1, GSE1, GATA6, MAD1L1, RNH1, MARVELD3, CCDC149, SUFU, CHD1, PHLPP2, ATP13A1, PRDM12, NANOS3, STK36, PURG, CDK11B, HOXA2, SPTBN2, KCTD17, ADAMTS19, FAM171A2, RUNX2, TAF7L, RNF217, DCAF8L1, ZNF428, PCSK6, RPLP0, KRTAP6-1, OTOL1, SRSF2, CCDC88B, BTBD7, ASAH2, KRT36, CCDC136, ACTR8, SNCB, NOP53, GUCY2D, KRTAP5-1, LRRC43, COL16A1, GSK3A, NKX2-1, DBN1, CAPN2, RALBP1, DHX9, SAFB, MAGED2, RHOXF2B, KRTAP5-11, C20orf144, WDR33, JPH4, GAR1, CMYA5, ZFHX3, XKR4, TPR, SLC4A5, SERTAD4, H1-4, TCEAL3, DUSP7, MED19, ZFY, TRIM28, TBCD, GLRX5, TMEM238, GPRC5C, ZFTA, CCDC107, LCE4A, C1QL2, VHL, CHD8, SMARCA2, TNFRSF1A, NUFIP1, MYCN, RANBP9, TPP2, FAM171B, NLK, ANP32B, WDR87, EPHA8, SLC12A7, JARID2, SHISA7, MOBP, PBXIP1, LOXHD1, FKBP8, CACNA1B, FBXO3, WWC3, ARHGEF15, SPMAP2L, MUC2, CSTF2T, SOX3, CDC42BPG, HCN4, KRT24, KRTAP10-5, SHANK1, AHDC1, CBX7, POU4F1, G6PC3, NFIX, SMIM23, SACK1H, TPGS1, CNTN2, LCE1F, AKAP1, FBN3, SUPT20HL2, GRB14, XRCC3, HASPIN, CLIP4, ZBTB4, ADCY1, NEUROD1, SLC30A5, PPP1R18, KAT2B, HUNK, IRX3, KHDC4, TP53BP1, GLI2, DENND6B, SRPK2, WHAMM, PAX1, LAS1L, STK11IP, ANKRD12, NID2, YLPM1, MYT1, PRPF40B, KMT2C, H1-0, PHF14, SH2D7, CREBRF, ERBB4, PDILT, MED15, IFT54, PLK5, KRTAP1-1, LATS2, CD3E, PTF1A, IQCH, GZF1, FOXF2, PCDHGA10, PLBD2, EIF4G1, RNPS1, ZNRF2, TPBGL, SREK1, MAP1S, ZFHX4, CYS1, MRPS16, SEZ6, ANP32E, CENPT, MEF2A, UBE2Z, TSEN34, SAPCD2, ILRUN, PCMTD1, ZNF653, LTK, COL9A1, EVPL, KLK8, MYL4, SAFB2, YTHDC1, CCNB1, SYNPO2L, KRTAP1-5, C3orf80, MN1, SOX8, KDM2B, TAF3, SGO2, EXOSC6, MMP24, MAPK8IP1, B3GALNT2, MUC5B, SCNN1B, FOXG1, GSN, TNRC6A, YBX2, LRRC8E, ZC3H13, GARIN4, SLC16A2, RANBP10, ANKS6, YY2, MYO6, NPNT, PRG4, FSCB, BRI3BP, ISY1, NANOS1, MLXIPL, CATSPER1, ADGRA3, SP8, KDM4E, VGF, MAGI2, MYOC, HNRNPA0, ACIN1, FOXC2, RPS2, MAGEC2, TRIM16, RRP36, KRT16, MAMLD1, MLLT6, MCU, CNOT12, NDRG1, HOXA4, MINK1, NPAS4, EDA, MUC16, TRPV1, KRTAP10-11, FAM193B, FRMPD3, CDH24, MUCL1, NCCRP1, KRTAP5-3, ZFAT, TBKBP1, AXDND1, RTN4, MYO10, POLK, KIF3C, TREH, TUSC1, WHRN, FAM9B, ADD1, COL7A1, PCLO, LONP2, PLCD1, BEND2, KRTAP19-8, MAGEA10, KRTAP20-2, CA9, MEIS1, RNF20, FAM8A1, KRT85, LCORL, OS9, C14orf180, RELA, SRRM4, RC3H1, ALMS1, PQBP1, SASH1, PLCB3, GRM6, PPP1R15A, LARP7, PPIP5K1, KRTAP10-2, C11orf91, ODAD1, CPEB2, MYBPC2, MIIP, SHC2, CABLES1, RBM25, CASZ1, TRRAP, COL2A1, ZNF579, FAM133A, ABR, SENP3, MPND, ANKRD33B, TP53I3, IL23A, NEUROD2, MYH9, NFIC, MBD1, FAM43B, CDX2, RIPOR1, TRIM44, CTCFL, KAT6B, C17orf100, R3HDM1, COL6A3, PELP1, MAGEC1, HS3ST2, MGAM2, PRH2, PRH1, ZNF274, GARIN2, SGIP1, MESP2, PSMA1, STIM2, ANPEP, KRTAP9-1, RCAN1, HNRNPA2B1, VIRMA, KNOP1, POMC, UPF2, MACF1, NOVA2, BRCA1, OPRPN, PALM2AKAP2, ACBD4, AEBP2, NXN, PRC1, DHX37, TMEM247, AAK1, FOXP2, NFE2L2, PML, REXO1, SUPT5H, TBC1D10A, KRTAP19-7, MCF2L, CERS1, DNAAF4, NOPCHAP1, CRELD2, BRCC3, LSM11, ATG101, HOMEZ, NFATC2, TYRO3, NCOA2, LATS1, LAYN, OTUD7A, SOX17, GRIN2C, SOX18, COL8A2, MAP2K7, LCE2C, DICER1, TMEM132A, GIPC3, CNOT1, DTNB, VRK3, IKBIP, GALNT12, SPP1, SRCIN1, FLVCR2, C1orf116, CYP27A1, HLA-DQB2, ZMAT1, ZSCAN4, XIRP1, USP42, ZNF862, PKDREJ, OTUD5, KRT13, LDOC1, CYLC1, P3H2, ZNF281, MAP1B, HEG1, SPAG8, SALL3, LONRF3, CFAP410, RBM20, SRRD, ZEB1, C1QTNF5, EWSR1, BMPR2, SYNE3, GRIN2D, RASA1, OTOF, COL15A1, CAMTA2, WFIKKN1, IER5L, MYH11, ZNF276, TNXB, GOLGA2, SFSWAP, WDR43, SIGLEC11, FAM9A, GTF2IRD1, IFNL1, GLDN, PTPN23, PTGIS, TMEM221, PRR13, FAM178B, ZFX, MAP3K14, CPLX2, DSPP, ISM2, C2orf78, ASIC1, NOLC1, MEX3A, PPM1E, COL17A1, EVX2, BMX, SIX3, ARAP3, RALY, CCDC82, AVPR1B, ZNFX1, SYNE4, TCEAL9, SSC5D, TXLNG, MYH10, KRTAP4-1, CUL9, TEP1, CHRNG, SULT2B1, SNRPB2, PEX14, KRTAP13-1, ADNP2, NPW, SPANXB1, COL3A1, MAGEH1, KIF5A, GXYLT2, APC2, RTF1, ZFPM1, FZD2, NCOR1, DST, CNN3, OBSL1, GRINA, ZNF219, UNKL, B4GALNT4, PRMT2, SLC61A1, GATAD2A, TMEM121, ATF7IP, CNTNAP1, PHACTR1, TIMELESS, TCF15, E2F5, AKAP9, PHLDA1, ZP1, GAS1, FRAT1, ARID1A, DSG4, SRSF4, COL5A1, RALGDS, FNBP4, SHH, NMT1, DUSP16, CNGB1, PPP1R10, PREX2, CBY2, SCARF2, NOL3, CCDC9, ZAN, MEI1, SMC6, NPAS1, KRTAP10-7, COL9A2, MYOT, NAA38, ARID4B, EDN3, KAT6A, TRDN, EIF5B, HTRA1, ARHGEF25, LOXL1, PER1, HS6ST2, USP49, SFPQ, PRIMA1, RGS3, PDGFRB, LZTS2, SIMC1, CLASRP, ARHGEF10, DHX8, COL5A2, MUC5AC, NRG2, PABPN1, TMCC2, B3GNT9, KRTAP5-9, MPHOSPH10, CALR, VARS1, LRRC4, SHOX2, CCDC34, ERCC4, ACOT1, SPEN, TMEM121B, EPB41L3, TSBP1, CCDC32, COL11A2, KRTAP4-6, IL21R, NRDC, ZMYND15, COL4A2, PPP1R12A, HNRNPD, MED9, C1QTNF2, KLHL1, PHLDB1, CDSN, MAFG, CENPV, PSORS1C1, PTGES2, FOXD2, PRDM2, LCE2A, ZNF384, TRIM46, TSPYL4, HDGFL2, CHST13, ATXN2, ADGRB1, SKIL, SCRT2, HGSNAT, PNN, DOC2B, AEBP1, KRTAP6-2, HOXA13, KLF13, TBC1D12, GLG1, ZNF830, STK32C, TNIK, DMBT1, UPF1, CACNA1S, UNC119B, TNFRSF13C, P3H1, TMIGD2

Column: mmc4.xlsx-Sheet1-Unnamed_1
Caption: Table S3. Long coding VNTRs, related to STAR Methods
Genes (339): FMN2, ZNF189, ZNF320, ZNF324B, ZNF614, RP1L1, ZNF697, CIZ1, ACRV1, ZFP69B, KRTAP16-1, IGFN1, ZNF583, ZNF534, CCDC8, POTEB3, PAXIP1, ZNF775, KRTAP4-9, TGOLN2, ZNF440, ZNF616, CEL, ZNF805, ZNF667, ZSCAN30, ANTXRL, ZSCAN16, ZNF799, APOBR, ZNF404, ZNF835, ZNF497, ZNF347, ZSCAN31, ERICH1, ZNF10, ZNF268, MUC21, ZNF764, MUC2, ZFP30, GOLGA6L10, KRTAP10-6, ZNF774, ZNF548, ZNF19, ZNF101, GP1BA, ZNF354C, ZNF300, ZFP69, ZFP28, ZNF749, TPRX1, ZNF442, ZNF226, ZNF713, ARMCX4, ATF7IP, ZNF792, ZNF160, PRX, OGFR, ZNF613, ZNF17, RPGR, ZNF92, TUBGCP6, ZNF157, ZNF169, EIF3A, SPRR3, KRTAP9-7, ZNF771, POLR2A, DIAPH1, ZNF829, ZNF606, TCHH, NES, ZNF133, ZNF3, ZKSCAN1, ZNF155, ZNF74, ZSWIM9, ZNF433, CCDC15, ZNF500, ZNF382, ZNF225, ZNF573, ZNF302, GOLGA6L2, ZNF543, ZNF180, REST, KRT9, ZNF311, PPP1R10, SELPLG, FAM186A, ZNF850, KRTAP4-4, SPATA31H1, FSCB, ZNF391, TRIOBP, CLIC6, RTL9, ZSCAN12, WBP2NL, ZNF629, ZNF837, ZNF208, ZNF483, ZNF45, ZNF714, ZSCAN2, ZNF354A, ZNF250, ZNF582, ZFP1, ZNF572, MGAM2, TNXB, ZNF619, LIAT1, ZIM3, ZNF785, MUC12, TNC, DGKK, ZNF564, ZNF568, HDAC6, ZNF662, ZNF529, ZNF473, PCNT, MUC7, ZNF790, REPIN1, ZNF669, ZNF334, CRYBG2, GOLGA6A, ZFP37, ZNF213, MUC5B, ZNF337, ZNF57, PCF11, ZNF853, PRR36, ZNF624, PRB2, ZSCAN22, HNRNPM, ZSCAN10, ZNF660, ZNF793, MAP7D3, MUC22, ZNF429, ZNF625, ZNF12, ZNF599, FAM47C, SBSN, F5, PRRC2C, RPTN, FGA, KRTAP4-2, KRTAP10-4, KRTAP5-2, ZNF443, ZNF285, CGREF1, HMGN5, TTC16, ZNF470, ZNF70, FAM120B, ZNF324, ZNF234, ZNF777, ZNF836, ACAN, ZNF620, ZFP82, ZNF329, ZNF383, KRTAP4-3, DSPP, FAM47A, PRB1, ZFP14, BUD13, ZNF671, ZNF570, MAGEC1, ZKSCAN4, ZNF467, TSBP1, ZNF140, PER3, SATL1, ZNF786, ZNF80, ZNF577, ZNF132, ZNF124, PRG4, SON, ZNF251, ZNF595, ZNF717, NEFH, ZNF23, SCAF8, ZNF184, ANK2, KRTAP9-9, ZNF554, SSC5D, KRTAP4-5, TAF15, ZSCAN20, DNAAF1, ZNF316, MUC16, ZNF556, ZNF20, TEX55, GPR50, CCNB3, ZNF778, ZNF175, ZNF674, KMT2D, ZNF628, MAP6, MUC1, ZNF182, ZKSCAN7, ZNF7, RBMXL3, ZNF677, ZNF841, ZNF197, ZSCAN29, MAGEL2, ZNF486, PCLO, RBM12B, LUZP4, ZNF552, TROAP, ZNF696, ZNF823, ZNF165, MAGEE1, ZKSCAN3, ZNF655, ZNF549, ZNF232, ZNF555, GFY, ZC3H13, FAM47B, ZNF214, MUC5AC, TEX13C, SF3A2, SRRM5, IVL, ZNF605, ZFP90, ZNF540, ZSCAN32, ZNF550, IRS4, ZNF528, ZNF248, GCNA, ZNF112, MUC19, ZNF484, SAMD15, HRNR, EFCAB5, ZNF417, ZNF436, ZNF649, KRTAP12-2, ZNF585B, ZNF557, SELENOV, ZNF34, GARIN5B, KRTAP5-5, PERM1, KRTAP5-1, ZNF630, ZNF490, ZFP62, MS4A14, MACF1, KRTAP5-3, TXNDC2, GOLGA6L9, ZNF512B, ZNF264, SRRM2, CRYBG3, ZNF575, ZNF418, ZNF41, ZNF460, KRTAP4-8, ZNF517, ZNF205, ZNF670, HEMGN, ZSCAN25, ZNF224, ZNF587, ZNF221, ZNF594, ZFP92, ZNF623, ZNF33A, CYLC2, ESX1, TRO, ZNF287

Column: mmc5.xlsx-Sheet1-Unnamed_1
Caption: but 31 indels called by code-adVNTR were novel. Most of these variants are rare (**Table S4**)  Table S4. Novel small variants found in long coding VNTRs, related to STAR Methods
Genes (23): DGKK, SRRM5, GOLGA6L10, NEFH, FMN2, KRT9, CGREF1, MACF1, KRTAP4-3, DIAPH1, LUZP4, TPRX1, KRTAP5-5, SELENOV, ZNF354C, MUC22, RP1L1, ZNF677, RBMXL3, CEL, TAF15, TCHH, ZNF214

Column: mmc3.xlsx-Sheet1-Unnamed_1
Caption: Table S2. Short coding polymorphic VNTRs, related to STAR Methods
Genes (241): CLASRP, PRR7, PIEZO1, BRD4, CDSN, NIPA1, SOX1, TMEM200C, GXYLT2, NEB, CADPS, FBRS, KRTAP4-6, ZIC5, PRRC2C, POU3F3, MEF2A, KRT78, WIPF3, SOX17, PRIMA1, TRDN, ZDHHC18, ZFPM1, ANKRD17, APLP2, CCDC180, CFAP46, ERICH2, SASH1, SETD1A, POLR2A, ZFHX3, CCDC136, CKAP4, ADCY5, THSD7A, OR1E2, SIPA1L3, EVX2, SIAH3, ACR, FLG2, ABR, IK, C6orf132, KAT6A, KMT2D, ADGRB1, RNF19B, TNIP3, NFATC4, KRTAP10-7, NLK, LRRC43, KRTAP10-1, OGFR, HLX, RP1L1, CDK11B, SHOX2, RAPH1, KRTAP4-3, ZNF653, OTUD7A, ODF1, CCDC34, ENAH, ZNF865, ATF7IP, KRT9, PALM2AKAP2, BCL9L, HES5, MAGI2, SSC5D, ANKRD33, SRP68, SLC6A18, CLSPN, TRRAP, ZNF804A, SKIDA1, NUCLEOLIN, LEMD2, PRR36, APOB, PENK, PPP1R10, CHAF1A, DRC11L, LATS2, TRIO, SRRM2, CABLES1, BHLHE41, SRSF8, KRTAP5-11, ADAMTS2, DEAF1, ONECUT2, FAM8A1, DSCAML1, KRTAP10-2, TSLIG3B, SHANK1, OVOL2, RERE, JMY, CCER1, SCAF1, CCDC157, PER1, IER5L, ZNF318, ATF5, FAM171B, CLCA4, TMPRSS13, POU4F1, HOMEZ, BPTF, FOXD1, L1TD1, CALR, CFAP251, KRT15, KAT2B, COL18A1, RYR1, FOXK2, WDR87, C11orf91, PRX, MAP1B, AVEN, WDR73, PELP1, TRIM65, CNTNAP1, KRTAP5-2, ZNF853, NCOA6, LDB3, ZIC2, PANX2, MAPK7, ZNF579, RUNX2, KRT77, PLEC, ZC3H4, ENTREP3, KRTAP20-2, KRTAP1-5, MUC3A, HOXD8, MUC5B, GTF2A1, NANOS3, H1-5, DRD4, ZC3H18, C2orf72, ZNF142, HCN2, CD7, EIF4G1, CRCT1, MYO15B, PPP1R13L, WHAMM, RFNG, CACTIN, LCORL, TTN, PCNX3, ADNP2, ARID3A, BARHL2, KRTAP9-1, MLLT1, PPP1R37, SALL3, PRDM12, CITED2, NUTM2G, FAM174C, SELPLG, SDC3, LFNG, KRT24, MUC5AC, RNH1, SPRR1B, YBX2, TBC1D10B, HNRNPM, KDM4E, TACC3, MUC22, UNC80, FBXO11, COL17A1, TBC1D12, FDFT1, MAPKAPK2, STARD9, BIK, TRIM66, TRAPPC9, ZFP36L2, PDE4D, SERPING1, PRAG1, POU3F2, KRTAP12-3, HCN1, ZNF281, ZNF282, LCE1F, KRTAP5-5, MEX3C, CREB5, AHNAK2, CXXC4, MYOM1, KRTAP10-8, KAT6B, AP3D1, FGF2, CYLC2, LMTK3, GARIN5B, MBD2, MED12L, DSG4, RBM12B, HOXB4, CIZ1, RBM25
